Paper: PMC10755054
Gene lists read by software from the paper's tables and supplementary files (Rummagene). Names were converted to human gene symbols, whatever the organism studied; row order is not kept.

Column: mmc1.docx-0-18S_rRNA
Caption: Supplementary material 1Primer list
Genes (17): ATF4, ATF6, CD68, DDIT3, DNAJB11, DNAJB9, EDEM1, EIF2AK3, GAPDH, HERPUD1, LIPA, PCNA, PDIA3, PF4, PNPLA2, PPARA, SYVN1
